Paper: PMC10242450
Source: Rummagene, which extracts columns of genes from supplementary tables. Genes are given as human symbols even where the study used another organism, and not in the table's order.

Column: mmc6.xlsx-Supplementary_Table_5-Unnamed_1
Caption: swab in women from the second participant group, related to Figures 2 and S1, **Table S5. Gene (transcriptomics) expression from vaginal biopsies in women from the second participant group, related to Figure 2**  Table S5. Gene (transcriptomics) expression from vaginal biopsies in women from the second participant group, related to Figure 2Expression values for Lactobacillus-dominant (LD, yellow) and non-Lactobacillus-dominant (nLD, purple) microbiome groups. t test p values, FDR values, and average log2 fold change (FC) for protein comparison between LD and nLD groups
Genes (1011): SGSM1, TNFRSF10A, ARHGAP24, UBA52, ZNF506, PYHIN1, ZBTB7C, KRT1, RANBP1, PELI1, DEGS1, E2F2, PAFAH1B2, OAS3, TNFRSF21, PHF19, RPL39L, MEIS1, NUDT11, CEACAM1, TIMELESS, FAHD2B, TTF2, PHYH, HYLS1, TCEAL4, PACRG, KRT16, MPHOSPH6, RAB4A, ARPC5, SLC5A1, SUSD4, NUDT1, ZNF358, ATPAF1, KPNA2, RAPH1, ZNF280D, PDCL, HINT3, BEND3, CDK6, RCOR1, MTFR2, COMMD7, VCP, STK26, ANKHD1, LGALS8, PUS1, TMEM229B, IRAK1, C1QBP, EPRS1, AHCYL1, MAN2A1, PPP2CB, CITED2, NUP35, ZFYVE21, FBXO25, PCBD1, WNT11, PI4K2B, RHOU, LGALS9, TRMT10B, PDF, TRIP13, TERF1, ATP6V1C2, MAPK10, WNT2B, PLAT, BNIPL, CEP97, MANF, CCR2, TINCR, CMTM6, ACOT7, STRAP, TGM1, RNPC3, CENPV, OIP5, CDC25B, ZNF322, LTO1, MEGF6, IL19, MAP1LC3C, CHIC2, KLK3, GFPT1, GEMIN6, KCTD3, RYK, ORC6, MRPL19, TUFT1, CYP24A1, NISCH, MAP3K6, PHB2, IL4R, SPDL1, ASAP2, RAB27B, EIF4A3, FGFR3, PYGO2, BLCAP, ZNF22, MRPS35, HLA-DQB2, MRPL52, BUB3, CEBPB, ZNF573, HS3ST6, KIF4A, SLFN11, SLC35A2, ZNF658, HRH1, PRELID1, FZD7, SULT1E1, NIPA2, YARS1, ECT2, UPK1A, HLA-E, DNAJB11, PCYT1A, GPN3, TOM1, TXNDC17, PDZD8, LCE3D, PSMB5, MID2, SRSF10, MYOM1, MUC1, CORO2A, ZNF10, ASB1, DACH1, NHS, XRCC4, TTL, TOMM40, LMTK2, CKS2, EPB41, PRPF18, GJC2, PSG9, TRPT1, G3BP1, SPRYD4, RB1, MYO1G, KAT2B, FMNL2, AGAP6, H2AC12, SERPINB6, BCCIP, CDCA8, ZBED2, PLA2G7, MN1, NDUFAF1, PCLAF, GPRIN1, HELLS, PPAN, ID4, PSMD11, KAT6B, CLINT1, GSTM2, ATP5PD, PPP4C, SELENOP, VGLL4, NDUFV2, PPM1K, PAPSS2, ZNF548, KRTAP19-7, TSC22D2, ARHGAP22, SERINC4, ZDHHC6, IL36G, CIRBP, TOP2A, TMED2, SEC13, KIF20A, ZWINT, EIF3M, OR52W1, ARMCX1, VMP1, PLAUR, TMPO, SPC25, HDAC5, ASF1B, YIPF6, CAP1, RUMY4, EEF1E1, F10, UHRF1, CLEC7A, ZC2HC1A, PSRC1, KYNU, HNRNPR, NCOA7, EPHA6, AFTPH, NINJ1, SLC7A8, BNIP3, CRBN, SF3B3, TFB2M, SSBP3, PGM3, RFC4, MRPL18, ARHGEF26, EIF4EBP2, UBE2C, CTLA4, TTC13, S100A7, SAMD5, NMI, FARSA, PNPLA7, RFWD3, LMBRD1, PDE5A, PCNA, PSMA6, SLBP, HOXD10, L2HGDH, PFN1, SLC7A1, TROAP, OGT, KLHL11, RABGGTB, ACOT4, CIAO2A, NME1-NME2, IGFBP5, SZT2, MYC, DAZ2, CCNA2, TPX2, TMPRSS11F, ASAP3, HNRNPA0, TBC1D3H, ABLIM1, IL10RB, EIF4A1, RMND5A, SSBP2, KLF8, FAM110C, CIT, ZBTB39, SEMA6D, AKIRIN2, TM9SF1, ADH6, ACTG1, GLRX3, TST, GYS2, DUSP5, ERLIN2, ASCC3, KDM1A, GMNN, MAL, PPP1R3C, MYO5A, FEN1, RXRA, CARS1, MOB3C, TMEM98, H3C2, PLCB4, FANCI, ADCYAP1R1, B3GALNT1, TRIB2, UBE2T, E2F8, PKP4, MRPL11, RPL23A, POC1A, GNAI3, TMEM147, ZC3H12A, TUBA3C, SYT15, ZRANB1, MCUB, PFDN2, GTF3C6, PPIB, CRISP3, VAT1, TKT, MTHFD1, SNURF, NKIRAS1, S100A7A, CD1A, SNRPA1, ZNF607, SEMA5A, EDEM3, RBM33, CFD, GFOD2, DPYD, SLC25A5, MRPL42, H3C8, DDAH2, RRBP1, SNRPG, TMED3, DPM1, CDCA2, CTR9, ASS1, ILF2, SYPL1, CXCL16, MED8, MED16, DCAF7, RABGGTA, ESR1, MRPL14, HLA-F, WWC1, SLC24A4, PLRG1, MSMO1, CCDC138, DIS3L, YOD1, HOXA11, BACE2, MEMO1, CIP2A, EXOC2, SLC25A32, LPAR2, TIPE2, LMBR1, DNAJC30, SOSTDC1, PRDX1, CD86, BTC, CDC45, PPP2R2D, RAD51AP1, ACER3, WDR44, MCM3, CAMP, MCTS1, CLTA, HSPA14, H2BC14, ATP5PB, CCL18, HACD2, UBE3C, POLE2, CDKN3, RAD51C, MRPL22, CENPA, CHCHD3, DGCR6L, IFT122, CASP7, LRP8, AS3MT, RUVBL1, PPAN-P2RY11, POLDIP3, HGSNAT, MYO5B, NOP16, IFI30, CCT8, RAP1GDS1, LINS1, STAT1, ZNF226, RCBTB1, PHKA2, UTP3, CCND1, B3GNT5, SCAF11, FBXO32, DEPTOR, SPCS3, SFT2D1, NUP188, ST6GAL1, CENPN, AP3D1, M6PR, CCNB1IP1, MRPS15, KRT4, EPG5, RRM2, DLGAP5, FBXO5, ACBD3, PWP1, TRA2A, APOBEC3A, PDGFD, PUM3, SNRNP40, DDAH1, LDAF1, ZNF483, CALN1, PDHA2, SYCP3, HSPA6, RRS1, NIPAL3, PSME2, CCT3, CXCL14, PHLDA2, PSMA3, SLC7A5, NUP37, CEMIP, RHBDF2, ZNF135, SQSTM1, IFI16, KNL1, CLTC, COX5A, RAD52, IRF1, SPAG5, ID1, PRR11, KBTBD11, CDK5R1, SLC7A7, DOC2B, HPRT1, SFRP4, SOD2, SRP19, ITGA6, NIFK, NUSAP1, CPM, SMNDC1, CABLES1, NOL7, NIPBL, INO80C, OSBPL1A, CTPS1, CTF1, ATAD5, ZNF28, DIAPH2, ANG, ZNF33A, PSMB2, PTGDS, ACTR3, NOLC1, H2AC15, ITGB5, NAV2, HYOU1, MAX, NCAPH, MCM10, ATF6, H1-5, CXCL1, MMP9, PSMD6, CDK2, C1QB, HSPA8, B2M, DSC1, HNRNPU, RAB3GAP1, GARRE1, KLF11, EZH2, TSC2, IL1RN, CIDEA, MKI67, PLA2G4E, CDT1, CD58, H2BC9, GCOM1, ADAM10, CX3CL1, EXOSC3, RCOR3, EEIG2, PITPNC1, GPSM1, AP1S3, HSPH1, PPP1R15B, PEBP1, CBX3, CYP51A1, MRPL3, TIGD7, HPSE, PDLIM2, XDH, TMEM134, MAST4, CFL1, SH3PXD2A, CEACAM21, HOXA13, PLPP1, JMY, ZSWIM5, PSMA1, TRIM45, TFE3, ZNF254, CLSTN1, PDGFA, RPTN, DCAKD, NBL1, ID2, PWP2, DNM1L, TAX1BP3, PTTG2, PSMB8, AGA, C1QC, GINS2, CYB5R4, TUBG1, DENND11, ULK1, TIPIN, PBK, PILRA, CARMIL1, NUF2, PLK4, PSMD14, CDC42SE1, ACVR2A, GAB1, PTTG1, HSPA9, GATM, ELMO2, ATL1, ZNF571, APOBEC3B, TPRG1L, DCUN1D5, RELCH, CBFB, MSN, TARS1, MYO1B, TMEM165, CSNK1A1L, VRK2, ERMAP, FPR3, KIF2C, KDELR2, GPT2, FOXO4, SFTA2, CBL, ANKAR, PLA2G3, RABL2A, CD2BP2, HPGD, CYP2J2, CAMK2D, CA2, ESCO2, NUP58, KBTBD6, MICAL2, RPGR, TCP11L2, KCNK6, VRK1, KPNA1, ELOVL5, MARF1, LBR, OSTC, TRNP1, CCN6, DCAF6, SYNCRIP, OPHN1, STAT3, CASP1, SLC5A6, LMNB1, ATP2B3, AKR7A2, CEACAM7, KIF11, EXTL2, PPM1G, TP53I3, AVEN, CPSF4, CD46, NSG1, RNASE7, MELK, BEX4, HOXA10, NOP56, IRF5, DPH3, PRMT6, SORL1, PLLP, ZFP82, TTC39B, HECW2, SQLE, SH3GLB1, WDR4, ATAD2, SAA1, TK1, DUSP3, RPS6KB2, MUC21, SLC3A2, SNX5, FOXN3, PREPL, NSDHL, SIX5, DKK2, CCNB2, PLEKHN1, TXNIP, WDHD1, RFC5, MTM1, POSTN, UBL3, RPN1, PLPP3, DIAPH3, UGCG, DCK, FGFR2, H2AC14, UGT1A7, MCM4, ALDH5A1, SMARCA5, CDC25A, SESN1, DUSP16, RRAGB, DCAF8, CGNL1, ZNF793, C3AR1, PABIR1, AIF1L, PPM1A, SGCB, CKAP2L, PHF5A, ROM1, ARF4, CTSF, DDX56, H2BC18, ERICH1, KLK6, SPINK7, KTN1, WBP4, MASTL, ATP13A3, SQOR, ATP5F1C, ELMO1, PIGA, S100A2, SNX10, LRRC25, RDH10, FDFT1, ARL4C, GAN, LAMA5, KIF13B, PARP9, WNT5A, PRMT3, CHUK, PPDPF, SRP54, AHNAK, RPS6KA4, PSMA5, VASN, LDLR, KCTD6, CNPY4, NINL, ST7, ZBTB2, SLC49A4, PTRH2, SGSM2, UPK3B, MAD2L1, DDX39A, AR, SELENOS, NAXD, CREBBP, SGK3, GPRASP2, MAP3K8, DAZ1, DGKQ, STAM, LRIG1, XPR1, FH, ITGAV, CXCL6, NOP14, ZNF462, AMOT, CPA4, XBP1, ELOVL6, TENM2, TMLHE, CLIC1, CHMP7, MAPRE1, RIMKLA, NAMPT, ANKRD10, MFAP3, MAP3K7, USP21, ZMYND15, RIOK3, PLA2G4A, SPPL2A, KIF15, ENTPD7, ZSCAN2, GPR68, STAU1, PRDX6, TLE5, CEP55, HS3ST1, TACC3, TEAD4, G6PC3, HOXA9, TPRG1, TMCC3, SLC30A5, ZNF33B, MGLL, CAPN14, CAPN7, PKNOX2, TARDBP, MLPH, ZNF3, ALOX12, NME1, CDCA5, H2AC4, FUT1, F3, TCN1, CARS2, TCP1, TRIM2, MAP4K4, H2AZ1, LRR1, BCHE, CDC20, PNLIPRP3, DYNC2I2, S100P, METTL2B, LRRC8B, RPA3, RABL2B, GNG12, SERF2, LATS1, SASH1, CRNN, NUDT14, RBM4B, TMPRSS11B, IL34, ADORA2B, SCARB2, DEPDC1, NDC80, CENPE, PRMT1, TFDP1, ANKRD46, NAA50, PRC1, TRNT1, FOXM1, DDX52, KLK7, PDSS1, BIN2, UCHL3, SLC16A9, GAMT, ZSCAN9, SLC38A10, DONSON, CLEC10A, VPS26C, LMNB2, LGALSL, CANX, IL36B, SEMA3E, OXR1, RAB3IP, AMACR, DDX21, TTK, SPTLC3, FUT2, PFKFB2, MRPL4, AMD1, DEPDC1B, CGGBP1, CDCP1, HBP1, TUBG2, KIF20B, SIGMAR1, CST6, POLR2L, KLK5, NOCT, RPAP1, CEPT1, TXNL1, PCMTD1, GK, HDAC1, ZSWIM7, IVNS1ABP, WDR20, EFS, ATP2C1, PGAM5, SPSB3, TOR1AIP2, TAGLN3, TIMM23, CLEC2D, PSMC3IP, HMMR, LYAR, NUAK1, FAM120B, EIF4E2, DHX15, PSMD12, CCNB1, BOC, DLG2, NF2, SH3BGRL2, ABLIM3, KIF21A, SRM, SRGN, POLA2, PNO1, SAMSN1, MMADHC, FBXW9, AMY1A, KIAA0319L, CYP4F12, NEK2, MTHFD2, CENPM, MTX1, CTSS, SERPINI1, RAN, SBNO2, ALDH3A2, FSCN1, PTK6, EHD4, COQ4, PICALM, ME1, LRRC20, BAZ1A, NOP10, EPB41L4A, ATP5F1A, MFHAS1, NFKB1, FOSL2, SCNN1B, PPT2, NR3C1, LRRC37A, AURKA, MOB1A, MVB12A, CYRIB, SLC25A46, ANKFN1, EXOSC9, STK35, ASPM, RASAL2, MAP7D1, ENSA, FAM91A1, WDR13, SNRNP35, NEBL, ACAD11, CYP27C1, SNU13, SYNGR1, ZNF37A, EIF3C, ANLN, PIK3R1, GRAP

Column: mmc5.xlsx-Supplementary_Table_4-Unnamed_1
Caption: 454 (60% having <5% FDR) host proteins significantly different between LD and nLD microbiomes (**Table S4**)  Table S4. Protein expression from mucosal fluid taken by a vaginal swab in women from the second participant group, related to Figures 2 and S1Expression values for Lactobacillus-dominant (LD, yellow) and non-Lactobacillus-dominant (nLD, purple) microbiome groups. t test p values, FDR values, and average log2 fold change (FC) for protein comparison between LD and nLD groups
Genes (249): MYH9, PARK7, C8A, JPT1, RACK1, SERPINB9, SERPINA6, HNRNPR, GDI2, HAGH, PKP3, PSMB6, PLEC, ACTB, SH3BGRL, SPTBN1, CHIT1, SPTAN1, GNS, TP53I3, PYGL, NUCB1, TAGLN2, C9, PSMA7, DSG1, FAM25A, SERPINB12, PPA1, RARRES1, AZU1, S100A9, TXN, PEDS1-UBE2V1, KRT10, ARPC3, HMGB2, C6orf132, APOE, BPIFB1, FBLN1, RAB7A, CDH1, CAPZB, PGK1, PI3, PODXL, MUC16, CFB, LTF, KRT13, DMBT1, AHSG, BLVRB, KRT6B, ERO1A, A2ML1, GLOD4, EEF1G, CALM3, RAB2A, CAPN1, RRBP1, RBP4, LAD1, TTR, PEBP1, FGG, MARCKS, ITIH2, HSPE1, CLIC1, DSG3, SCEL, CAMP, IDH1, EEF1A1, PA2G4, PRSS27, S100A7, HSP90AB1, MMP8, LCP1, USO1, IVL, TIMP1, S100A2, ABCF1, ANXA1, PRTN3, LUM, ELANE, TPI1, GPI, ECI1, FDPS, LAP3, ANXA5, ZYX, CTSG, SERPING1, SBDS, TNC, FGA, FLNA, F12, KRT19, TPM3, IL36A, NHERF1, S100A11, FLNB, CAPS, MUC5B, HSPA1A, SPP1, KLK13, C1QC, TCN1, LRG1, PDIA3, KRT6A, CP, DBI, CCT2, ORM1, PDLIM5, VCAN, HMGB1, ATIC, VIM, TMPRSS11D, PRDX2, DECR1, LYPD3, KRT1, GSTP1, CTSD, FAH, A2M, WFDC2, KRT5, CEACAM5, C1orf116, GSTO1, GLO1, PKHD1L1, IGLL5, ITGB2, GDA, CPA4, RAD23B, SEMG2, DPP3, EZR, ACE, PLIN3, CRISP3, CTSB, PSAP, DLST, COL1A2, HBB, HNRNPA2B1, PADI4, MUC4, C5, HPX, TMPRSS11E, PSMB4, SERPINB1, ACTR3, KRT9, LTA4H, SBSN, GOLM1, MUC6, SERPINF2, G6PD, HK1, BPI, TMPRSS11A, FOLR3, IQGAP1, HEBP2, LGALS3BP, TPD52, TF, KRT2, CRYAB, CASP14, MVP, GOT1, KRT78, PFKL, SPRR2D, RNASET2, CTSV, TUBB4B, APEH, PSME1, UGDH, ITIH4, CPM, ALDH7A1, S100P, PDCD6IP, CFL1, STMN1, SELENBP1, MPO, BLVRA, HSPA4, LGALS3, CRNN, S100A13, CD59, LYZ, LMNB1, SERPINB5, CPPED1, CALML5, RETN, SOD1, PIGR, PABPC1, ASS1, SPINK5, PSMB5, PLS3, PRDX1, ALDOA, GPX1, TGM3, TLN1, CAP1, UBE2N, CFHR2, CMPK1, GLUL, F2, CILP, APOA1, CPN2, TPM4, HSPA8, ARHGDIA, DNPEP, HBG1
